Gene lists read by software from the paper's tables and supplementary files (Rummagene). Names were converted to human gene symbols, whatever the organism studied; row order is not kept.

Genes (95): A1BG, A2M, AFM, AGT, ALB, APLP1, APOA1, APOA2, APOA4, APOB, APOD, APOE, APOH, APP, APPL1, AZGP1, C1S, C3, C4A, C4B, C5, C7, C9, CFB, CFD, CFH, CFI, CHGA, CHGB, CLSTN1, CLU, CNDP1, CNDP2, CNTN1, CNTN2, COL1A1, CP, CRTAC1, CST3, DCD, EFEMP1, ENPP2, F2, F5, FAM3C, FCGBP, FGA, FGB, FGG, FHIP1B, FN1, FOLH1, GC, GSN, HBA1, HP, HPR, HPX, HRG, HSPG2, IGL, ITIH1, ITIH2, ITIH4, KLK6, KNG1, LGALS3BP, MDH2, MUTYH, OGN, ORM1, PAM, PCOLCE, PCSK1N, PKM, PLG, PON1, PROS1, PTGDS, SAA1, SCG2, SCG3, SERPINA1, SERPINA3, SERPINA5, SERPINC1, SERPINF1, SERPINF2, SERPING1, SHBG, SPARCL1, SPP1, TF, TTR, VTN
Column: 12974_2019_1617_MOESM1_ESM.xlsx-Sheet1-Unnamed_1
Caption: samples were pre-cleared using Protein A/G PLUS-Agarose beads (Santa Cruz Biotechnology) and Proteome Purify™ -**1**  Additional file 1: Table S1. List of abundant proteins

Genes (1491): A1BG, A2M, ABHD14B, ABI2, ABR, ABRACL, ABTB1, ACACA, ACAT1, ACBD7, ACE, ACO1, ACP1, ACP2, ACSL1, ACTA2, ACTC1, ACTG1, ACTN2, ACY1, ACYP1, ACYP2, ADAM22, ADAMTS1, ADAT1, ADD3, ADGRB2, ADGRL1, ADGRL3, ADI1, ADIPOQ, ADIRF, ADISSP, ADK, ADORA2A, ADPRH, ADPRS, AFM, AGA, AGRN, AGT, AHCY, AHCYL2, AHNAK, AHSA1, AHSG, AIF1, AIFM1, AK1, AK2, AK3, AK6, AKAP12, AKR1A1, AKR1B1, AKR1C2, AKR1C3, AKR1C4, AKR7A2, AKR7A3, ALB, ALCAM, ALDH18A1, ALDH1A1, ALDH1L1, ALDH3A1, ALDH7A1, ALDH9A1, ALDOA, ALDOC, AMBP, AMPH, AMZ1, ANGPTL7, ANK2, ANKAR, ANKRD18A, ANP32A, ANP32B, ANPEP, ANXA1, ANXA5, AP1B1, AP2A2, AP2B1, APCS, APEH, APEX1, APLP1, APLP2, APOA1, APOA2, APOA4, APOB, APOBEC3G, APOC2, APOC3, APOD, APOE, APOH, APOL1, APOM, APP, AQP4, ARF3, ARHGAP1, ARHGAP30, ARHGAP36, ARHGDIA, ARHGDIB, ARHGEF40, ARHGEF6, ARPP19, ARRDC1, ARSA, ART3, ASAH1, ASGR2, ASPA, ASPH, ASRGL1, ASS1, ATOX1, ATP2B2, ATP2C1, ATP5F1A, ATP5F1B, ATP5F1D, ATP5PD, ATP6AP1, ATRN, AXL, AZGP1, B2M, B4GALT1, B4GAT1, BAG3, BASP1, BAX, BCAM, BCAN, BCL2L13, BCLAF1, BDH2, BEND6, BID, BIN1, BKGD, BLTP1, BLVRA, BLVRB, BMP1, BPGM, BPNT1, BPNT2, BRD8, BSG, BTD, C16orf89, C1QBP, C1QC, C1QTNF4, C1R, C1RL, C1S, C2, C2CD4A, C3, C3AR1, C4A, C4B, C4orf33, C5, C6, C7, C8G, C9, CA1, CA2, CA3, CA8, CAB39L, CACNA2D1, CACNA2D2, CACYBP, CADM1, CADM2, CADM3, CADM4, CALB1, CALB2, CALD1, CALM2, CALR, CALU, CALY, CAMK2B, CAMK2G, CANT1, CANX, CAP1, CAPG, CAPNS1, CAPS, CAPZA1, CAPZA2, CAPZB, CARTPT, CAST, CBLN1, CBLN2, CBR1, CBX1, CBX3, CCDC170, CCDC174, CCDC54, CCL14, CCS, CCT5, CCT6A, CCT8, CD14, CD163, CD248, CD44, CD59, CD84, CD93, CD99, CD99L2, CDC37, CDC42, CDC42EP4, CDH1, CDH11, CDH13, CDH15, CDH2, CDH4, CDH6, CDH8, CDNF, CELSR2, CENPF, CETN2, CFB, CFD, CFH, CFI, CFL1, CFL2, CFTR, CGREF1, CHGA, CHGB, CHI3L1, CHI3L2, CHIT1, CHL1, CHMP4B, CHRDL1, CIRBP, CKB, CKS1B, CLEC11A, CLEC3B, CLIC1, CLIC2, CLIC4, CLIC6, CLIP2, CLSTN1, CLSTN3, CLTA, CLU, CMBL, CMPK1, CNDP1, CNDP2, CNN2, CNN3, CNRIP1, CNTFR, CNTN1, CNTN2, CNTNAP2, CNTNAP4, COCH, COL15A1, COL18A1, COL1A1, COL6A1, COL6A3, COLEC12, COMT, COPE, COPG1, COPG2, COPS4, CORO1A, CORO1B, COTL1, COX6C, CP, CPA1, CPB2, CPE, CPN1, CPN2, CPPED1, CPQ, CPSF7, CPVL, CRABP1, CRABP2, CRB2, CREG1, CRELD1, CRIP2, CRISPLD1, CRK, CRKL, CRP, CRTAC1, CRYAA, CRYAB, CRYBA1, CRYBA4, CRYBB1, CRYBB2, CRYGC, CRYGD, CRYGS, CRYL1, CRYZ, CSF1, CSF1R, CSN1S1, CSPG5, CSRP1, CSRP2, CST3, CST6, CSTB, CSTF2, CTBS, CTSB, CTSD, CTSH, CTSL, CTSO, CTSS, CTSZ, CTTN, CUTA, CWC22, CYB5B, CYCS, CYRIA, CYRIB, CZIB, DAG1, DAP, DBI, DBN1, DBNL, DCD, DCLK1, DCTN2, DDAH1, DDAH2, DDB1, DDR1, DDT, DDTL, DDX17, DDX21, DDX5, DENND4A, DENR, DES, DFFA, DGKH, DHRS3, DHX16, DHX9, DIDO1, DKK3, DLST, DNAH17, DNAJC8, DNASE2, DNER, DNPH1, DPP3, DPP4, DPP7, DPPA4, DPY19L4, DPYSL2, DPYSL3, DSC2, DSG2, DST, DSTN, DUS3L, DYNC1LI2, DYNC2H1, DYNLL1, DYNLL2, DYNLRB1, EBNA1BP2, ECHS1, ECM1, EDF1, EEF1A1, EEF1B2, EEF1D, EEF1G, EEF2, EFCAB14, EFEMP1, EFHD1, EFNA3, EFNB1, EFNB2, EGFR, EHBP1, EHD1, EHD2, EHF, EIF4A2, EIF4B, EIF4EBP2, EIF4G1, EIF4H, EIF5A, EIF5A2, EIF6, EML1, ENAH, ENDOD1, ENO1, ENO2, ENO3, ENOPH1, ENPP2, ENPP5, EPB41L2, EPB41L3, EPDR1, EPHA10, EPHA2, EPHA4, EPHA5, EPHA7, EPHX2, EPRS1, ERAP1, ERBB4, ERMN, ESCO1, ESD, EXOC1, EXTL2, EZR, F10, F11R, F12, F13A1, F2, F5, FABP1, FABP3, FABP4, FABP5, FABP7, FAH, FAM227A, FAM3C, FASN, FAT3, FBLN1, FBLN5, FBP2, FBXL7, FBXO2, FBXO46, FCGBP, FCGR2A, FCGR3A, FCN2, FDPS, FETUB, FGA, FGB, FGFR1, FGFR2, FGG, FHIT, FHL1, FIS1, FKBP1A, FKBP1C, FKBP2, FKBP3, FKBP4, FLG2, FLNA, FLNC, FMO1, FN1, FN3KRP, FOLR2, FOXD4L1, FRRS1L, FRZB, FSCN1, FSTL4, FTH1, FUCA1, FUCA2, FUS, G6PD, GAA, GABARAPL2, GALM, GALNT2, GAMT, GANC, GAPDH, GATD3, GBE1, GC, GCLC, GCSH, GDA, GDI1, GDI2, GEMIN4, GFAP, GGACT, GGCT, GGH, GH1, GLDN, GLO1, GLOD4, GLRX, GLRX5, GM2A, GMFB, GMFG, GNPAT, GNPDA1, GNS, GOLIM4, GOLM1, GOT1, GOT2, GP1BA, GPI, GPR37, GPX3, GPX4, GRB2, GRHPR, GRIA3, GRIA4, GSN, GSS, GSTM2, GSTM3, GSTM4, GSTM5, GSTO1, GSTP1, GSTT1, GSTZ1, GTF3A, GUK1, GULP1, GYG1, H1-1, H1-2, H1-5, H2AC12, H2AC21, H2AZ2, H2BC3, H2BC9, H3-7, H3C15, H4C1, HAAO, HACD3, HADHA, HAGH, HAPLN2, HAVCR2, HBA1, HBA2, HBB, HBD, HBG1, HDDC2, HDDC3, HDGF, HDGFL2, HDHD2, HEBP1, HEBP2, HEG1, HEPACAM, HEXA, HEXB, HIKESHI, HINT1, HLA-A, HMGA1, HNMT, HNRNPA1L2, HNRNPA2B1, HNRNPA3, HNRNPAB, HNRNPC, HNRNPCL2, HNRNPD, HNRNPDL, HNRNPF, HNRNPH2, HNRNPH3, HNRNPK, HNRNPL, HNRNPM, HNRNPR, HNRNPU, HP, HPD, HPR, HPRT1, HPX, HRG, HSBP1, HSP90AA1, HSP90AB1, HSP90B1, HSPA13, HSPA1B, HSPA1L, HSPA2, HSPA4, HSPA5, HSPA8, HSPA9, HSPB1, HSPB6, HSPD1, HSPE1, HSPG2, HSPH1, HTRA1, HYI, HYOU1, HYPK, IAH1, ICAM1, ICAM2, ICAM5, ICOSLG, IDH1, IDH2, IDI1, IDS, IFNL1, IFT25, IGF2, IGF2R, IGFALS, IGFBP2, IGFBP3, IGFBP4, IGFBP5, IGFBP6, IGFBP7, IGH, IGK, IGL, IGLL1, IGLL5, IGSF1, IGSF21, IGSF8, IL18, IL1RN, IL6, IL6ST, ILF3, IMPA1, INA, INPP1, INPP5A, INS, IQGAP1, IQSEC2, ISG15, ISLR, ISOC1, ISYNA1, ITIH1, ITIH2, ITIH3, ITIH4, ITIH5, JAG1, JAM2, JAM3, JMJD7, KANK2, KAZN, KCTD12, KDM2A, KDM3B, KHSRP, KIAA1217, KIAA1549L, KIF26B, KIF2A, KIFC3, KIT, KLK11, KLK13, KLK6, KLKB1, KMT2A, KNG1, KPNA4, KRT1, KRT10, KRT14, KRT16, KRT17, KRT18, KRT2, KRT39, KRT5, KRT6B, KRT6C, KRT76, KRT85, KRT9, KTN1, L1CAM, L1TD1, LAIR1, LAIR2, LAMB2, LAMP1, LAMP2, LAP3, LASP1, LAYN, LBP, LCAT, LCN2, LCP1, LDHA, LDHB, LEKR1, LGALS1, LGALS3, LGALS3BP, LGALSL, LHPP, LIN28A, LIN7C, LIPH, LMAN1, LMAN2, LMNB1, LRG1, LRIG1, LRRC4, LRRC4B, LSAMP, LSM2, LSM3, LTA4H, LTBP4, LTF, LUM, LXN, LY6H, LYPLA1, LYRM9, LYVE1, LYZ, LZIC, MAG, MAN1A1, MAN2A2, MAN2B2, MANBA, MANEAL, MANSC1, MAOA, MAP1A, MAP1B, MAP2, MAP3K11, MAP4, MAPK1, MAPRE1, MAPRE3, MAPT, MARCKS, MATR3, MB, MCAM, MDC1, MDH1, MDH2, MDP1, MEGF8, MERTK, MFAP4, MGA, MGAT1, MIA, MIF, MINPP1, MISFA, MKI67, MLEC, MMP14, MMP2, MMRN1, MMRN2, MOB1B, MOG, MON2, MORC3, MPHOSPH10, MPI, MPST, MRC2, MROH8, MRPL24, MSI2, MSLN, MSN, MTAP, MTPN, MXRA7, MXRA8, MYCBP2, MYDGF, MYG1, MYH13, MYH9, MYL12A, MYL6, MYLK, NACA, NAGA, NANS, NAP1L1, NAP1L4, NAPRT, NAV3, NAXE, NBL1, NCAM1, NCAM2, NCAN, NDRG2, NDUFAB1, NEBL, NECAP1, NECAP2, NECTIN1, NECTIN2, NEDD8, NEFL, NEGR1, NELL2, NEMF, NENF, NEO1, NES, NFASC, NHERF1, NICOL1, NID1, NID2, NIT2, NKX6-3, NME1, NME2, NOL3, NONO, NOP58, NPC2, NPDC1, NPEPPS, NPM1, NPTN, NPTX1, NPTX2, NPTXR, NPY, NQO2, NRCAM, NRN1, NRXN1, NRXN2, NRXN3, NSF, NSFL1C, NSG1, NT5C, NT5DC1, NTM, NTRK2, NTRK3, NUCB1, NUCKS1, NUCLEOLIN, NUDC, NUDCD2, NUDCD3, NUDT1, NUDT14, NUDT2, NUDT3, NUDT5, NUMA1, NUTF2, NXN, NXPH1, OAF, OBSCN, OGN, OLA1, OMD, OMG, OPCML, ORM1, ORM2, OSBPL5, OSCAR, OTOG, OTUB1, OXR1, OXSR1, P4HB, PABPC1, PABPC1L, PACSIN1, PAFAH1B2, PAFAH1B3, PALM, PAM, PARK7, PARP1, PATJ, PAWR, PCBD1, PCBP1, PCBP2, PCDH1, PCDH10, PCDH8, PCDHA8, PCDHAC2, PCDHGC3, PCDHGC5, PCMT1, PCOLCE, PCP4, PCP4L1, PCSK1N, PCSK2, PDAP1, PDCD2, PDCD5, PDCD6, PDE6D, PDGFA, PDGFB, PDGFRA, PDGFRB, PDIA3, PDIA6, PDLIM1, PDLIM3, PDLIM5, PDXK, PDXP, PEA15, PEBP1, PEBP4, PENK, PEPD, PFDN4, PFDN5, PFN1, PFN2, PGAM1, PGAM2, PGD, PGK1, PGLS, PGLYRP2, PGM1, PGM2, PGM3, PGPEP1, PHB1, PHB2, PHF3, PHGDH, PHPT1, PHYHD1, PI16, PIGR, PIK3IP1, PILRA, PIR, PITHD1, PITPNA, PKM, PLAUR, PLCD1, PLCG2, PLD3, PLEC, PLEKHB1, PLEKHG2, PLG, PLIN3, PLPBP, PLS1, PLS3, PLTP, PLXDC2, PLXNB2, PMS2, PNN, PNP, PNPO, PODXL2, POFUT4, POLG, POMGNT1, PON1, PPA1, PPBP, PPIA, PPIAL4G, PPIB, PPIC, PPIL3, PPM1F, PPM1J, PPP1R1B, PPP1R7, PPP2CA, PPP3CA, PPP5C, PRAP1, PRB1, PRB2, PRDX1, PRDX2, PRDX3, PRDX4, PRDX5, PRDX6, PRELP, PREP, PREX2, PRKAR1A, PRKCSH, PRKD3, PRKDC, PRNP, PROCR, PROS1, PRPF3, PRPH, PRRT2, PRRT3, PRSS1, PRSS2, PRSS3, PSAT1, PSKH1, PSMB5, PSMD10, PSME1, PTBP1, PTGDS, PTGES3, PTGR1, PTGR2, PTK7, PTMS, PTPA, PTPN11, PTPRD, PTPRF, PTPRG, PTPRM, PTPRN, PTPRN2, PTPRR, PTPRS, PTPRZ1, PUDP, PVALB, PVR, PYCARD, QDPR, QNG1, QPCT, QPRT, QSOX1, RAB11B, RAB14, RAB1A, RAB2A, RAB5C, RAB6A, RAB7A, RABGGTB, RAC1, RAC3, RACK1, RAD23A, RAD23B, RAG1, RAN, RANBP1, RARRES2, RARS1, RASL11A, RBBP4, RBBP9, RBKS, RBM28, RBM8A, RBMX, RBP1, RBP4, RCN1, RDX, REG1B, REG3A, RELN, REST, REXO2, RFPL4B, RGMA, RGMB, RGN, RHOV, RIC1, RIDA, RNASE2, RNASE4, RNASE6, RNASET2, RNF13, RNH1, RNPEP, RO60, ROBO1, RP2, RPF2, RPL18, RPL29, RPL6, RPL8, RPLP1, RPLP2, RPS12, RPS28, RPS3, RPS8, RRM2, RRM2B, RRP15, RSU1, RTN1, RTN4, RTN4R, RTN4RL2, S100A1, S100A11, S100A13, S100A6, S100A7, S100A9, S100B, S1PR1, SAA1, SAA2, SAA4, SAFB, SCG2, SCG3, SCG5, SCGB1A1, SCOC, SCRN1, SCRN2, SCRN3, SDF4, SECTM1, SEL1L, SELENBP1, SELENOM, SELENOP, SELENOW, SELL, SEMA3G, SEMA4B, SEMA6A, SEMA6C, SEMA6D, SEMA7A, SENP8, SEPTIN10, SEPTIN9, SERBP1, SERPINA1, SERPINA3, SERPINA4, SERPINA5, SERPINA6, SERPINA7, SERPINB1, SERPINB6, SERPINB9, SERPINC1, SERPIND1, SERPINF1, SERPINF2, SERPING1, SERPINI1, SET, SEZ6, SEZ6L, SEZ6L2, SF3B1, SFPQ, SFSWAP, SGCE, SGTA, SH3BGRL, SH3BGRL2, SH3BGRL3, SH3BP1, SH3GL2, SH3KBP1, SH3TC2, SHANK1, SHBG, SHISA5, SIAE, SIGLEC5, SIRPA, SKP1, SLC25A13, SLC25A6, SLC39A10, SLC3A2, SLC4A1, SLC4A1AP, SLIT1, SLITRK1, SLITRK4, SLTM, SMG1, SMOC1, SMPDL3A, SMPDL3B, SNAP91, SNCA, SNCB, SNCG, SNX12, SNX9, SOCS3, SOD1, SOD2, SOD3, SORBS1, SORT1, SPAG9, SPARC, SPARCL1, SPART, SPEG, SPOCK1, SPOCK2, SPOCK3, SPP1, SPR, SPRN, SPTAN1, SPTBN1, SPTBN4, SRI, SRM, SRSF10, SRSF3, SRSF6, SRSF7, SSB, SSBP1, ST13, STAM, STIP1, STMN1, STMN2, STX1B, STX7, SUB1, SUGT1, SULF2, SUMO1, SUMO2, SUMO3, SUPT5H, SUSD5, SYBU, SYNCRIP, SYNJ2, SYNPO, TACC1, TAGLN, TAGLN2, TAGLN3, TALDO1, TANGO2, TAOK1, TATDN1, TAX1BP3, TBC1D13, TBCA, TBCB, TCEAL5, TCN2, TCP11, TF, TFAM, TGFBI, THBS1, THOP1, THRAP3, THTPA, THY1, TIMP1, TIMP2, TIPRL, TKT, TLN1, TLN2, TMEM132A, TMEM135, TMEM214, TMEM80, TMOD2, TMPO, TNFRSF21, TNNI3, TNR, TOE1, TOLLIP, TOP2A, TP53I3, TPD52, TPD52L1, TPD52L2, TPI1, TPM1, TPM2, TPM3, TPMT, TPP1, TPPP, TPPP3, TPT1, TRAP1, TRB, TREM2, TRH, TSN, TSPYL2, TTC7B, TTN, TTR, TUBA1C, TUBA3C, TUBB, TUBB2B, TUBB4B, TWF1, TWF2, TXN, TXN2, TXNDC17, TXNL1, TXNRD1, TYMP, TYRO3, U2AF2, UBA1, UBA52, UBE2D2, UBE2I, UBE2K, UBE2L3, UBE2L6, UBE2M, UBE2N, UBE2NL, UBE2V1, UBQLN1, UBQLN2, UBQLN4, UCHL1, UFC1, UFD1, UFM1, UGP2, UQCC4, UQCRB, USP14, USP49, UTP14C, VAMP2, VAPA, VAPB, VASN, VAT1, VAT1L, VCAM1, VCAN, VCL, VCP, VDAC2, VGF, VIM, VNN1, VPS39, VSIG4, VSNL1, VSTM2A, VTN, VWF, WARS1, WBP2, WDR1, WFIKKN2, WRAP73, XPNPEP1, YBX3, YKT6, YLPM1, YWHAB, YWHAE, YWHAG, YWHAH, YWHAQ, YWHAZ, ZCCHC2, ZEB2, ZFP37, ZNF140, ZNF326, ZNF462, ZNF516, ZNF607, ZNF776, ZNHIT6, ZRANB2, ZRANB3
Column: 12974_2019_1617_MOESM3_ESM.xlsx-Sheet1-Unnamed_1
Caption: detected in EV and EV-depleted CSF samples are shown in Additional files 2 and **3**  Additional file 3: Table S3. Mass spectrometry identification of proteins in 20 HIV+ EV-depleted CSF using ABSciex 4800Plus MALDI-TOF/TOF platform

Genes (2326): A1BG, A2M, AARS1, AARSD1, ABAT, ABCA8, ABCE1, ABHD14B, ABI1, ACAA2, ACAN, ACAP2, ACAT1, ACAT2, ACBD7, ACLY, ACO1, ACO2, ACOT1, ACOT2, ACOT7, ACP1, ACP2, ACR, ACSL1, ACTA2, ACTB, ACTG1, ACTL10, ACTN1, ACTN2, ACTN3, ACTN4, ACTR10, ACTR1A, ACTR1B, ACTR2, ACTR3, ADAM10, ADAM15, ADAM22, ADAMTS16, ADAMTS2, ADAMTS20, ADAMTS8, ADAMTS9, ADAMTSL1, ADCY9, ADD1, ADD3, ADGRB1, ADH1A, ADH1B, ADH5, ADIPOQ, ADIRF, ADK, ADPRHL1, ADSL, ADSS1, ADSS2, AEBP1, AFM, AGA, AGAP1, AGAP3, AGL, AGRN, AGT, AHCY, AHCYL1, AHCYL2, AHNAK, AHSA1, AHSG, AIF1, AIMP1, AK1, AK9, AKAP10, AKAP12, AKR1A1, AKR1B1, AKR1C1, AKR1C2, AKR1C4, AKR7A2, AKR7A3, AKR7L, ALAD, ALB, ALCAM, ALDH16A1, ALDH1A1, ALDH1A2, ALDH1L1, ALDH2, ALDH3A1, ALDH3A2, ALDH4A1, ALDH5A1, ALDH6A1, ALDH7A1, ALDH9A1, ALDOA, ALDOC, ALPL, AMBP, AMDHD1, AMN, AMPD2, ANGPTL1, ANGPTL2, ANK2, ANKFY1, ANKUB1, ANO6, ANO8, ANP32A, ANPEP, ANXA1, ANXA11, ANXA2, ANXA3, ANXA4, ANXA5, ANXA6, ANXA7, AOX1, AP1B1, AP1G1, AP1M1, AP1M2, AP1S2, AP2A1, AP2A2, AP2B1, AP2M1, AP3B1, AP3B2, AP3D1, AP3M1, APCS, APEH, APEX1, APLP1, APLP2, APOA1, APOA2, APOA4, APOB, APOBR, APOC1, APOC2, APOC3, APOD, APOE, APOH, APOL1, APOM, APP, APPL1, APPL2, APRT, AQP1, AQP4, ARCN1, ARF1, ARF3, ARF6, ARG1, ARHGAP1, ARHGAP18, ARHGAP36, ARHGDIA, ARHGEF17, ARID3B, ARIH1, ARL1, ARL2, ARL3, ARL6IP5, ARL8A, ARPC1A, ARPC2, ARPC3, ARPC4, ARPC5L, ARRB1, ASAH1, ASL, ASMTL, ASPH, ASPM, ASRGL1, ASS1, ASTN2, ATG3, ATG4B, ATG7, ATIC, ATP12A, ATP13A4, ATP13A5, ATP1A1, ATP1A2, ATP1A3, ATP1B1, ATP1B2, ATP1B3, ATP2A1, ATP2B1, ATP2B2, ATP2B3, ATP2B4, ATP5F1A, ATP5F1B, ATP5F1C, ATP5ME, ATP5MG, ATP5PD, ATP5PF, ATP6AP1, ATP6AP2, ATP6V0D1, ATP6V1A, ATP6V1B1, ATP6V1B2, ATP6V1D, ATP6V1E1, ATP6V1H, ATR, ATRN, ATXN10, AXL, AZGP1, AZU1, B2M, B3GALNT1, B3GALT2, B3GAT3, B4GALNT1, B4GALT1, B4GAT1, BABAM2, BACH1, BAHCC1, BAIAP3, BANF1, BASP1, BBOX1, BBS9, BCAM, BCAN, BCAR3, BCHE, BDH2, BFSP1, BFSP2, BGN, BIN1, BKGD, BLMH, BLNK, BLVRA, BLVRB, BMP15, BMP6, BNIP2, BPGM, BPIFA1, BPNT1, BPNT2, BRAF, BRK1, BSG, BST1, BST2, BTD, BZW1, C16orf89, C1QA, C1QB, C1QBP, C1QC, C1QTNF1, C1QTNF3, C1R, C1RL, C1S, C1orf50, C2, C2CD4A, C3, C4A, C4B, C4BPA, C4BPB, C5, C6, C7, C8A, C8B, C8G, C9, CA1, CA11, CA12, CA14, CA2, CA3, CAB39L, CACNA2D1, CACNA2D2, CACYBP, CADM1, CADM2, CADM3, CADM4, CALB1, CALD1, CALHM6, CALM1, CALM2, CALR, CAMK2A, CAMK2B, CAMK2D, CAMK2G, CAMP, CAND1, CANX, CAP1, CAP2, CAPG, CAPN1, CAPN2, CAPN5, CAPNS1, CAPS, CAPZA1, CAPZA2, CAPZB, CARHSP1, CARS1, CARTPT, CASK, CASP12, CASP14, CAST, CAT, CAV1, CAVIN1, CAVIN2, CBLN1, CBLN3, CBR1, CBR3, CBX1, CBX3, CBY2, CCDC126, CCDC138, CCDC50, CCDC93, CCS, CCT2, CCT3, CCT4, CCT5, CCT6A, CCT6B, CCT7, CCT8, CD109, CD14, CD163, CD276, CD44, CD47, CD81, CD9, CD93, CDC20B, CDC37, CDC42, CDC6, CDH11, CDH13, CDH15, CDH2, CDH6, CDK17, CDSN, CEMIP, CEP152, CEP295NL, CEP57, CETN2, CETP, CFAP54, CFB, CFD, CFH, CFHR1, CFHR4, CFI, CFL1, CFL2, CGREF1, CHAD, CHD3, CHD5, CHGA, CHGB, CHI3L1, CHIT1, CHL1, CHORDC1, CHRDL1, CHST15, CKAP5, CKB, CKM, CKMT1A, CKMT2, CLEC11A, CLEC3B, CLIC1, CLIC4, CLIC6, CLIP1, CLK2, CLPSL2, CLSTN1, CLTA, CLTC, CLTRN, CLU, CMBL, CMPK1, CNDP1, CNDP2, CNN3, CNP, CNRIP1, CNTN1, CNTN2, CNTN4, CNTN6, CNTNAP2, CNTNAP3B, CNTNAP4, COCH, COG2, COL12A1, COL14A1, COL18A1, COL1A1, COL1A2, COL28A1, COL2A1, COL3A1, COL4A1, COL4A2, COL6A1, COL6A2, COL6A3, COLEC11, COMMD6, COMMD9, COMP, COMT, COPA, COPB1, COPB2, COPG1, COPS2, COPS3, COPS4, COPS5, COPS6, COPS7A, COPS8, CORO1A, CORO1B, CORO1C, COTL1, COX7A2, CP, CPB2, CPE, CPNE1, CPNE2, CPNE3, CPNE6, CPPED1, CPQ, CPVL, CRABP1, CRABP2, CRIP2, CRISPLD1, CRK, CRKL, CRMP1, CRP, CRTAC1, CRYAA, CRYAB, CRYBA1, CRYBA2, CRYBA4, CRYBB1, CRYBB2, CRYBB3, CRYGB, CRYGD, CRYGS, CRYL1, CRYM, CRYZ, CS, CSE1L, CSF1R, CSMD2, CSN1S1, CSNK1A1, CSPG4, CSRP1, CST3, CSTA, CSTB, CTBP1, CTHRC1, CTNNA1, CTNNA2, CTNNB1, CTRL, CTSB, CTSD, CTSF, CTSG, CTSH, CTSL, CTSS, CUL1, CUL2, CUL3, CUL4A, CUL5, CUTA, CYB5R3, CYBRD1, CYC1, CYFIP1, CYP2E1, CYRIA, CYRIB, CYSTM1, CZIB, DAB2, DAG1, DARS1, DBI, DBN1, DBNL, DCAF1, DCC, DCD, DCHS2, DCLK1, DCLK2, DCLRE1A, DCN, DCPH1, DCPS, DCTN1, DCTN2, DCTN4, DCUN1D1, DCUN1D4, DCXR, DDAH1, DDAH2, DDB1, DDT, DDX1, DDX39A, DDX39B, DDX3Y, DDX4, DECR1, DEF8, DEFA1, DENND4A, DENND6A, DENR, DERA, DES, DGKH, DHX15, DHX37, DHX9, DIP2B, DIRAS2, DKK3, DLAT, DLD, DLEC1, DMBT1, DNAH2, DNAH7, DNAJA1, DNAJA2, DNAJB1, DNAJC3, DNAJC6, DNM1, DNM1L, DNM2, DNM3, DNPEP, DNPH1, DPP6, DPP7, DPP9, DPYSL2, DPYSL3, DPYSL4, DRC12, DRG2, DSC1, DSG1, DSG2, DSP, DST, DSTN, DTD1, DTX1, DUS1L, DUSP3, DYNC1H1, DYNC1I1, DYNC1I2, DYNC1LI1, DYNC1LI2, DYNLRB1, DYSF, DZANK1, ECHDC1, ECM1, ECM2, ECPAS, EEA1, EEF1A1, EEF1A2, EEF1B2, EEF1D, EEF1E1, EEF1G, EEF2, EFCAB13, EFCAB14, EFEMP1, EFEMP2, EFHD2, EGFR, EHBP1, EHBP1L1, EHD1, EHD2, EHD3, EIF1, EIF1B, EIF2AK4, EIF2S1, EIF2S2, EIF2S3B, EIF3A, EIF3B, EIF3C, EIF3D, EIF3E, EIF3F, EIF3G, EIF3I, EIF3K, EIF3L, EIF3M, EIF4A1, EIF4A2, EIF4A3, EIF4G1, EIF4H, EIF5, EIF5A, EIF6, ELL2, ELMO1, ELN, ELOC, ELP1, ELP3, EMILIN1, EML2, ENDOD1, ENO1, ENO2, ENO3, ENOSF1, ENPP2, ENPP6, ENTPD2, EOMES, EPB41L1, EPB41L2, EPB41L3, EPDR1, EPHA10, EPHA3, EPHA4, EPHA5, EPHX1, EPHX2, EPM2AIP1, EPPK1, EPRS1, EPX, ERLIN2, ESD, ESYT1, ETF1, ETFA, EVC2, EWSR1, EXOC6B, EXTL2, EZR, F10, F11, F12, F13A1, F13B, F2, F3, F5, F9, FABP3, FABP4, FABP5, FABP7, FAH, FAM216A, FAM3C, FAM8A1, FANCM, FAR1, FARSB, FASN, FAT1, FAT2, FAT3, FBLN1, FBLN2, FBLN5, FBN1, FBP1, FBP2, FBXO2, FBXO46, FCGBP, FCGR3A, FCHO1, FCN1, FCN2, FCN3, FCSK, FER1L5, FERMT2, FERMT3, FETUB, FGA, FGB, FGF1, FGFR1, FGG, FGL1, FGL2, FH, FHL1, FIBIN, FIS1, FKBP1A, FKBP3, FKBP4, FKBP5, FLAD1, FLG2, FLII, FLNA, FLNB, FLNC, FLOT1, FLOT2, FMNL1, FMNL2, FMOD, FN1, FN3K, FN3KRP, FNIP2, FNTA, FOLR2, FPGT, FRZB, FSCN1, FSIP2, FSTL4, FTH1, FTL, FUBP1, FUCA1, FUS, FXYD1, FZD9, G6PD, GAA, GABBR1, GABRR3, GALE, GALK1, GALNT2, GALNT6, GAMT, GANAB, GANC, GAP43, GAPDH, GAPDHS, GART, GAS6, GASK1B, GATD1, GATD3, GBA1, GBE1, GBP1, GC, GCLC, GCNT4, GDA, GDAP1L1, GDI1, GDI2, GEMIN2, GET3, GFAP, GFPT1, GFRA1, GFRA2, GFUS, GGH, GGT1, GGT5, GIMAP4, GJA1, GJD4, GLO1, GLOD4, GLRX3, GLUD1, GLUL, GM2A, GMDS, GMFB, GMFG, GMPPA, GMPR, GMPR2, GMPS, GNA11, GNA13, GNA14, GNAI1, GNAI2, GNAI3, GNAO1, GNAQ, GNAS, GNAT1, GNAZ, GNB1, GNB2, GNG12, GNG2, GNG7, GNMT, GNPAT, GNPDA1, GNPDA2, GNPTAB, GNPTG, GOLGA4, GOLGA6L6, GOLGA8N, GOLGB1, GOLIM4, GORASP2, GOT1, GOT2, GPC1, GPC6, GPD1, GPD1L, GPHN, GPI, GPLD1, GPM6A, GPM6B, GPNMB, GPR142, GPR37, GPRC5B, GPT, GPX1, GPX3, GPX4, GRHPR, GRIA4, GSDME, GSN, GSR, GSS, GSTM1, GSTM2, GSTM3, GSTM4, GSTM5, GSTP1, GSTT1, GSTT2B, GSTZ1, GTF2E1, GUCY2D, GUSB, GYG1, GYS1, H2AC1, H2AC12, H2AC4, H2BC1, H2BC3, H3-4, H4C1, HADH, HADHA, HARS1, HBA1, HBA2, HBB, HBD, HBG1, HBG2, HCAR3, HDGF, HDGFL1, HDGFL2, HDGFL3, HDHD2, HEATR5A, HEATR6, HECTD1, HECTD4, HEG1, HERC4, HEXB, HGSNAT, HINT1, HIVEP3, HK1, HKDC1, HLA-A, HLA-B, HLA-C, HLA-DQA2, HLA-DRA, HLA-DRB1, HMCN1, HMGB1, HMGN5, HNMT, HNRNPA1L2, HNRNPA2B1, HNRNPCL2, HNRNPD, HNRNPDL, HNRNPF, HNRNPH1, HNRNPH2, HNRNPH3, HNRNPK, HNRNPR, HNRNPU, HOOK3, HP, HPCA, HPCAL4, HPD, HPR, HPRT1, HPX, HRAS, HRG, HRNR, HS3ST5, HSD17B12, HSD17B4, HSDL2, HSP90AA1, HSP90AB1, HSP90B1, HSPA12A, HSPA1A, HSPA1B, HSPA1L, HSPA2, HSPA4, HSPA4L, HSPA5, HSPA8, HSPA9, HSPB1, HSPB6, HSPD1, HSPG2, HSPH1, HTRA1, HTRA4, HTT, HUWE1, HVCN1, HYOU1, IARS1, ICAM1, ICAM5, ICOSLG, IDE, IDH1, IDH2, IDH3A, IDI1, IFI44L, IFIT1, IFITM1, IFITM3, IFT140, IGF2R, IGFALS, IGFBP2, IGFBP3, IGFBP6, IGFBP7, IGH, IGK, IGL, IGLL1, IGLL5, IGSF8, IL33R, IL6ST, ILF2, ILK, IMMT, IMPA1, INA, INPP1, INTS10, IPO5, IPO7, IPO9, IQGAP1, IREB2, ISG15, ISLR, ISOC1, ISOC2, IST1, ISYNA1, ITGA1, ITGA2, ITGAV, ITGB1, ITGB2, ITIH1, ITIH2, ITIH3, ITIH4, ITIH5, ITPA, ITPK1, JCHAIN, JMJD7, JUP, KARS1, KBTBD11, KCNIP2, KCNJ13, KCTD12, KDELR1, KHSRP, KIAA0753, KIAA1210, KIAA1549, KIAA1549L, KIDINS220, KIF20B, KIF5A, KIF5B, KIRREL1, KLC1, KLK6, KLKB1, KMO, KMT2D, KMT5A, KNG1, KPNB1, KRT1, KRT10, KRT12, KRT13, KRT14, KRT16, KRT17, KRT18, KRT19, KRT2, KRT3, KRT5, KRT6A, KRT6B, KRT6C, KRT71, KRT72, KRT73, KRT76, KRT77, KRT78, KRT8, KRT80, KRT84, KRT9, KSR2, KTN1, KYAT3, L1CAM, L3HYPDH, LAMA2, LAMA4, LAMA5, LAMB1, LAMB2, LAMC1, LAMC3, LAMP2, LAMTOR2, LANCL1, LANCL2, LAP3, LARS1, LASP1, LBP, LCAT, LCMT1, LCP1, LDHA, LDHB, LFNG, LGALS1, LGALS3, LGALS3BP, LGALS7, LGALSL, LGI4, LGMN, LGSN, LHPP, LIN7B, LINGO1, LLGL1, LMAN1, LMAN2, LMCD1, LMNA, LMNB2, LOC102724971, LPA, LRBA, LRG1, LRP1, LRP1B, LRP4, LRRC14, LRRC37A2, LRRC37A3, LRRC47, LRRC4B, LRRC57, LRRC8B, LRRC8C, LRTM3, LSAMP, LSM2, LTA4H, LTBP1, LTBP2, LTBP4, LTF, LUM, LY6H, LYPLA1, LYPLA2, LYPLAL1, LYZ, LZIC, LZTFL1, MAG, MAGEB1, MAGEL2, MAGT1, MAMDC2, MAN1A1, MAN1B1, MAN2A1, MAN2A2, MAN2C1, MANBA, MAOB, MAP1A, MAP1B, MAP1S, MAP2K1, MAP3K11, MAP4, MAPK1, MAPK3, MAPRE1, MAPT, MARCHF1, MARCHF7, MARCKS, MARCKSL1, MARCO, MARK3, MASP1, MASP2, MAT2A, MAT2B, MATR3, MB, MBL2, MBP, MCAM, MDGA1, MDH1, MDH2, ME1, MEGF8, METAP2, MFAP4, MFGE8, MFN2, MGAT1, MGP, MIDN, MIER2, MIF, MLLT1, MMP14, MMP2, MMP9, MMRN2, MNDA, MNS1, MOB1B, MOB3A, MOG, MPL, MPO, MPST, MRC1, MRC2, MRI1, MROH6, MRPS10, MSN, MST1, MT-CO2, MT4, MTAP, MTFR1L, MTHFD1, MTM1, MTMR3, MTPN, MUCL1, MVD, MVP, MX1, MX2, MYBPC1, MYH1, MYH10, MYH11, MYH13, MYH6, MYH7, MYH9, MYL1, MYL12A, MYL3, MYL6, MYLK, MYNN, MYO1C, MYO1E, MYO6, MYOC, MYOF, MYPOP, N4BP3, NAA15, NAA30, NAALAD2, NACA, NAE1, NAGK, NAMPT, NANS, NAP1L1, NAP1L4, NAPA, NAPG, NAPRT, NARS1, NAXD, NAXE, NBL1, NCAM1, NCAM2, NCAN, NCDN, NCF2, NCKAP1, NCKAP1L, NCOA5, NDRG1, NDRG2, NDRG4, NDUFA9, NDUFS3, NDUFV2, NECAB1, NECAP1, NEDD8, NEFH, NEFL, NEFM, NEGR1, NEK3, NEK9, NELL2, NEO1, NFASC, NFX1, NHERF1, NHLRC2, NIBAN1, NIBAN2, NICOL1, NID1, NID2, NIF3L1, NIT1, NIT2, NKPD1, NLGN2, NLGN3, NLGN4X, NLRP9, NME1, NME2, NPDC1, NPEPL1, NPEPPS, NPLOC4, NPM1, NPTN, NPTX1, NPTX2, NPTXR, NQO1, NQO2, NR1H3, NRAS, NRCAM, NRGN, NRP1, NRP2, NRXN1, NRXN2, NRXN3, NSF, NSFL1C, NSUN2, NT5C, NT5C2, NT5DC1, NT5E, NTM, NTSR2, NUBP2, NUCB1, NUCKS1, NUCLEOLIN, NUDC, NUDT16, NUDT3, NUDT4, NUDT5, NUMA1, NXN, NXPH1, NYAP1, OAF, OAS3, OCLN, ODAD2, ODF2L, OGA, OGN, OLA1, OLFM1, OLFM2, OLFM4, OLFML3, OLIG3, OMD, OMG, OPCML, OPLAH, OPRM1, OPTC, OR4D6, ORM1, ORM2, OSBP, OTUB1, OXR1, P2RY4, P4HB, PA2G4, PABPC1, PACSIN1, PACSIN2, PACSIN3, PADI2, PAFAH1B1, PAFAH1B2, PAFAH1B3, PAICS, PAK2, PAK3, PALD1, PALM, PALS1, PAM, PAMR1, PAPLN, PARK7, PARP4, PARVA, PBXIP1, PCBP1, PCBP2, PCDH1, PCDH17, PCDH8, PCDH9, PCDHGC5, PCK2, PCLO, PCMT1, PCNT, PCOLCE, PCP4, PCSK1, PCSK1N, PCSK2, PCSK9, PCYT2, PDAP1, PDCD5, PDCD6, PDCD6IP, PDE12, PDE1A, PDE5A, PDGFA, PDGFRB, PDHB, PDIA3, PDIA4, PDIA6, PDILT, PDLIM1, PDPR, PDXK, PDXP, PEA15, PEBP1, PEF1, PENK, PEPD, PFDN1, PFDN2, PFDN4, PFDN5, PFDN6, PFKFB2, PFKFB4, PFKL, PFKM, PFKP, PFN1, PFN2, PGAM1, PGAM2, PGD, PGK1, PGLS, PGLYRP2, PGM1, PGM2, PGM3, PGPEP1, PGRMC1, PGRMC2, PHB1, PHF21A, PHGDH, PHKG2, PHPT1, PHYHD1, PHYHIPL, PICALM, PIGR, PIK3C2G, PIK3IP1, PIK3R1, PILRA, PIP, PIP4K2A, PITHD1, PITPNA, PKM, PLAA, PLCB1, PLCB2, PLCD1, PLCL1, PLD3, PLD4, PLEC, PLEKHA6, PLEKHO2, PLG, PLIN3, PLLP, PLOD1, PLP1, PLP2, PLPP3, PLS1, PLS3, PLSCR1, PLSCR3, PLTP, PLXDC2, PLXNB2, PML, PMP2, PMVK, PNP, PNPO, POLG, POMGNT1, PON1, POP1, POSTN, POU6F1, PPA1, PPAT, PPIA, PPIAL4G, PPIB, PPM1A, PPM1B, PPM1F, PPM1G, PPM1H, PPM1J, PPP1CA, PPP1CB, PPP1CC, PPP1R13L, PPP1R1B, PPP1R21, PPP1R7, PPP2CA, PPP2R1A, PPP2R1B, PPP2R2A, PPP2R5A, PPP2R5E, PPP3CA, PPP3CB, PPP3CC, PPP3R1, PPP5C, PPT1, PRB1, PRB2, PRCP, PRDX1, PRDX2, PRDX4, PRDX5, PRDX6, PRELP, PREP, PRG4, PRICKLE1, PRKACA, PRKACB, PRKAR1A, PRKAR2A, PRKAR2B, PRKCA, PRKCSH, PRMT5, PRNP, PROC, PROS1, PROZ, PRPH, PRPS1L1, PRPSAP1, PRPSAP2, PRRT4, PRSS1, PRSS2, PRSS3, PRXL2A, PSAP, PSAT1, PSMA1, PSMA2, PSMA3, PSMA4, PSMA5, PSMA6, PSMA7, PSMA8, PSMB1, PSMB10, PSMB2, PSMB3, PSMB4, PSMB5, PSMB6, PSMB7, PSMB8, PSMB9, PSMC1, PSMC2, PSMC3, PSMC4, PSMC5, PSMC6, PSMD1, PSMD10, PSMD11, PSMD12, PSMD13, PSMD14, PSMD2, PSMD3, PSMD5, PSMD6, PSMD7, PSME1, PSME2, PTBP1, PTER, PTGDS, PTGES3, PTGR1, PTGR2, PTH1R, PTK7, PTMA, PTMS, PTN, PTPA, PTPN11, PTPRA, PTPRC, PTPRD, PTPRE, PTPRF, PTPRG, PTPRN, PTPRN2, PTPRS, PTPRU, PTPRZ1, PTX3, PURA, PUS7L, PVALB, PYGB, PYGL, PYGM, PZP, QDPR, QNG1, QPCT, QSOX1, QSOX2, RAB10, RAB11A, RAB11B, RAB14, RAB18, RAB1A, RAB1B, RAB21, RAB23, RAB2A, RAB2B, RAB35, RAB3A, RAB40A, RAB4A, RAB4B, RAB5A, RAB5B, RAB5C, RAB6A, RAB6B, RAB6C, RAB7A, RAB8A, RAB8B, RABEP1, RABGGTA, RAC1, RAC2, RACK1, RAD23B, RAD50, RAI14, RALA, RALB, RALGAPB, RAN, RANGAP1, RAP1A, RAP1GDS1, RAP2B, RARS1, RBBP6, RBM27, RBP1, RBP3, RBP4, RCSD1, RCVRN, RDX, REEP5, REG3A, RELN, RGMA, RHO, RHOA, RHOB, RHOC, RHOG, RIDA, RIMOC1, RLBP1, RLF, RND3, RNH1, RNPEP, RNPS1, RO60, ROBO1, ROCK1, ROCK2, RPA1, RPA2, RPA3, RPL11, RPL12, RPL14, RPL15, RPL18, RPL19, RPL22, RPL27, RPL3, RPL31, RPL7, RPL7A, RPL9, RPLP0, RPLP1, RPLP2, RPN2, RPS10, RPS15A, RPS16, RPS18, RPS2, RPS23, RPS24, RPS25, RPS26, RPS28, RPS3, RPS3A, RPS4X, RPS5, RPS6, RPS6KA1, RPS7, RPS8, RPS9, RPSA, RRAS, RRAS2, RRBP1, RRM1, RRM2B, RSPH10B2, RSU1, RTCB, RTN1, RTN4, RTN4RL2, RUFY3, RUVBL1, RUVBL2, S100A1, S100A10, S100A11, S100A13, S100A6, S100A8, S100A9, S100B, SAA1, SAA2, SAA4, SAE1, SAFB, SAG, SAMHD1, SAR1A, SAR1B, SAT2, SBDS, SCAMP2, SCAMP4, SCFD1, SCG2, SCG3, SCG5, SCIN, SCLY, SCNM1, SCRIB, SCRN1, SDCBP, SDSL, SEC13, SEC14L2, SEC16A, SEC23A, SEC24B, SEC24C, SEC24D, SEL1L3, SELENBP1, SELENOF, SELENOP, SEMA3B, SEMA3G, SEMA6B, SEMA7A, SEPTIN10, SEPTIN11, SEPTIN5, SEPTIN6, SEPTIN7, SEPTIN8, SEPTIN9, SERPINA1, SERPINA10, SERPINA3, SERPINA4, SERPINA5, SERPINA6, SERPINA7, SERPINB1, SERPINB4, SERPINB6, SERPINC1, SERPIND1, SERPINE2, SERPINF1, SERPINF2, SERPING1, SERPINI1, SET, SETSIP, SETX, SEZ6, SEZ6L, SEZ6L2, SFPQ, SGCB, SGCD, SGTA, SH3BGRL, SH3BGRL3, SH3GL1, SH3GL2, SH3GLB1, SH3KBP1, SHANK1, SHBG, SHC1, SHISA5, SHMT1, SHPRH, SHROOM4, SIM2, SIRPA, SIRT2, SKIC8, SKIL, SKP1, SLC10A7, SLC12A1, SLC12A2, SLC16A1, SLC1A2, SLC1A3, SLC1A4, SLC22A6, SLC22A8, SLC25A3, SLC25A4, SLC25A40, SLC25A6, SLC2A1, SLC2A5, SLC30A1, SLC39A10, SLC39A12, SLC3A2, SLC44A2, SLC47A2, SLC4A1, SLC4A2, SLC5A5, SLC5A6, SLC6A1, SLC6A13, SLC6A20, SLC7A11, SLC7A5, SLITRK1, SLITRK4, SMC1A, SNAP25, SNAP91, SNCA, SNCB, SNCG, SND1, SNED1, SNRPD1, SNRPE, SNTA1, SNTB1, SNX1, SNX12, SNX2, SNX3, SNX5, SNX6, SNX9, SOCS3, SOD1, SOD2, SOD3, SORCS1, SORD, SORL1, SORT1, SPAG16, SPAG9, SPARCL1, SPATA13, SPATA31H1, SPEG, SPEN, SPOCK2, SPOCK3, SPON1, SPP1, SPR, SPRN, SPTA1, SPTAN1, SPTB, SPTBN1, SPTBN2, SRGN, SRI, SRM, SRP14, SRPX, SRSF3, SRSF7, SSB, SSC5D, SSRP1, ST13, STAB1, STAC3, STARD9, STAT1, STIP1, STK3, STOM, STRAP, STX1B, STX2, STX7, STXBP1, STXBP6, SUB1, SUGT1, SULT1A1, SULT1A2, SUSD2, SVEP1, SYBU, SYN1, SYN2, SYNCRIP, SYNE1, SYNE2, SYNGR1, SYNJ1, SYPL1, SYT1, SZT2, TAF1, TAGLN, TAGLN2, TAGLN3, TALDO1, TARDBP, TARS1, TARS3, TBC1D24, TBCB, TBCD, TCEA2, TCEAL3, TCEAL5, TCN2, TCP1, TECPR1, TEKT5, TENM1, TENM3, TF, TFG, TFRC, TGFBI, TGFBR3, TGM2, TGM3, THBS1, THBS2, THBS3, THBS4, THOP1, THTPA, THY1, TIGD5, TIMCC, TIMP1, TIMP2, TIPRL, TKFC, TKT, TLN1, TLN2, TMBIM1, TMC3, TMEM109, TMEM114, TMEM132A, TMEM132C, TMEM132D, TMEM234, TMEM33, TMEM37, TMEM80, TMOD2, TNC, TNFAIP8, TNFRSF6B, TNK2, TNN, TNR, TNS2, TNS3, TNXB, TOE1, TOLLIP, TOP1MT, TP53I11, TPD52, TPD52L1, TPI1, TPM1, TPM2, TPM3, TPM4, TPP1, TPP2, TPPP, TPPP3, TPST2, TREM2, TRH, TRIM26, TRIM33, TRIM42, TRIM66, TRIOBP, TRIP11, TRIP12, TRPV4, TSLIG3B, TSPAN4, TST, TTC19, TTC31, TTC38, TTC7B, TTLL12, TTN, TTR, TUBA1A, TUBA1B, TUBA1C, TUBA3C, TUBA4A, TUBA8, TUBB, TUBB1, TUBB2A, TUBB2B, TUBB3, TUBB4A, TUBB4B, TUFM, TWF1, TWF2, TXN, TXNL1, TXNRD1, TYMP, UBA1, UBA3, UBA5, UBA52, UBA6, UBE2D2, UBE2K, UBE2L3, UBE2L6, UBE2N, UBE2NL, UBE2O, UBE2V1, UBQLN1, UBQLN4, UBR4, UBXN1, UCHL1, UCHL3, UFM1, UGDH, UGGT1, UGP2, UMPS, UNC119B, UNC13C, UPF1, UQCRB, UQCRC1, USH1C, USO1, USP14, USP44, USP47, USP5, USP7, USP8, USP9X, USPL1, UTRN, VAMP2, VAMP5, VAMP7, VARS1, VASN, VASP, VAT1, VAT1L, VBP1, VCAM1, VCAN, VCL, VCP, VDAC1, VDAC2, VDAC3, VGF, VIM, VPS13C, VPS26A, VPS26B, VPS29, VPS35, VSIG10L, VSIG4, VSNL1, VSTM2A, VTN, VWA1, VWA3B, VWF, WARS1, WASF2, WBP2, WDR1, WDR17, WDR18, WDR54, WDR77, WDR81, WFIKKN2, WIPF1, WNK1, WNK2, XIRP2, XPNPEP1, XPO1, XPO7, XPOT, XRCC5, XRCC6, XXYLT1, XYLT1, YARS1, YBX3, YKT6, YWHAB, YWHAE, YWHAG, YWHAH, YWHAQ, YWHAZ, ZBTB38, ZFP69B, ZFYVE16, ZFYVE21, ZG16B, ZMYM4, ZNF106, ZNF215, ZNF292, ZNF317, ZNF462, ZNF516, ZNF707, ZNF799, ZNF830, ZNF839, ZNF845, ZP2, ZPR1, ZSWIM9
Column: 12974_2019_1617_MOESM2_ESM.xlsx-CSFEV_N20-Unnamed_1
Caption: and corresponding EV-depleted CSF samples were subjected to untargeted LC/MS/MS analysis. Combined analyses from **2**  Additional file 2: Table S2. Mass spectrometry identification of proteins in 20 HIV+ CSF EV fractions using ABSciex 4800Plus MALDI-TOF/TOF platform

Paper: PMC6896665
